Paper: PMC9281172
Source: Rummagene, which extracts columns of genes from supplementary tables. Genes are given as human symbols even where the study used another organism, and not in the table's order.

Column: 13148_2022_1309_MOESM2_ESM.xlsx-Table_S3-Unnamed_4
Caption: Bumphunter and DMRcate packages, respectively. However, our topmost DMR identified with Bumphunter (FWER = 0.1**2**)  Additional file2. Table S1. List of CpG sites within the HOXA5 DMR; Table S2. Previously reported EWAS for insulin resistance; Table S3. DMPs reported in previous insulin resistance EWAS; Table S4. Association between candidate CpG sites reported in previous studies and HOMA-IR in African American men.Table S5. Summary statistics from the main HOMA-IR analysis in African American men for candidate CpG sites; Table S6. Candidate probes that successfully replicated in African American men; Table S7a. Chromatin states of top 100 DMPs associated with insulin resistance in African American men from clusterProfiler; Table S7b. Chromatin states of top 100 DMPs associated with insulin resistance in African American men from the EWAS Toolkit; Table S8. Gene function and associated phenotypes in GWAS catalog and GeneCards; Table S9A. Traits associated with the three identified DMPs (annotated genes) in the EWAS catalog; Table S9B. Traits associated with genes in the 500kb vicinity of HOXA5, OSR1, and ST18 in the EWAS catalog; Table S10. R packages used in the analyses
Genes (331): ABCG1 ABRA ABTB3 ACSM6 ACTR3C ADCY9 ADGRA1 ADGRL3 ADPRH AGAP3 AGFG2 AHDC1 AK7 AKNAD1 AMZ1 ANKRD30A ANKRD36 ANKRD36B AOC3 AP2A2 APBA3 ARAP1 ARG2 ARHGEF10 ARPC1A ASPNAT ATP10A ATP6V1F ATP8B2 BCL6 BIRC2 BKGD BLTP3A C1orf159 C1orf53 C3orf70 C4orf50 C8orf58 CABLES2 CACNA1E CALHM1 CBLB CCDC137 CCDC138 CCDC190 CCNH CDADC1 CELSR1 CFAP100 CFAP299 CFAP74 CHAF1B CHCHD6 CHD2 CHD5 CNTNAP2 COIL COL1A1 COQ5 CREB3L2 CSRNP2 CUEDC2 CXCR1 CYB5R1 CYP26B1 CYP3A4 DCP2 DCPS DDAH2 DENND2A DENND4B DGKZ DHRS13 DHRS3 DIP2C DMTN DMXL2 DPF3 DUSP29 DYNLT4 ECSCR EGFL8 EHMT1 EMP2 ENPP7 ENTREP2 EPS15 ESCO1 F5 FAM53B FANK1 FAT1 FOXK1 FOXK2 FRMPD1 GADD45A GADD45G GALM GALNT7 GFM1 GLI3 GNG7 GPR26 GPR45 GPSM2 GREB1 GRK1 GSE1 GUCY1A2 HBP1 HDAC4 HDIP1 HECW1 HLA-DOA HNF1A HOXA13 HOXB1 HSPG2 ICA1 IER3 IGF1R INPP5A INSC IRS1 ITGA9 ITPRID1 JMY JPH1 JPH3 KANK2 KANK4 KAT7 KCMF1 KCNMB4 KDM2B KIAA0319L KIF1A KIF20B KLF11 KLHL30 KLHL36 KNDC1 KRT34 KRT71 KRTAP19-5 LHFPL4 LIMK1 LOC391322 LRATD2 LRRC56 LRRC8B LSM2 LYSMD3 MAFB MAGI2 MAN2C1 MANBA MAPK1IP1L MAPK8IP1 MARVELD3 MBD3 MCHR1 MDGA2 MED16 MEDAG MEX3B MFSD6 MGAT4C MICOS10 MIDEAS MIF MOGAT3 MRGPRE MSL2 MSX1 MVB12A MYH13 MYH3 MYLK3 MYO1E NCAN NCOA5 NDUFA5 NET1 NHSL3 NKD2 NKX6-2 NOD2 NPC1 NPDC1 NPEPL1 NR0B2 NRG1 NT5DC1 NTAN1 NUAK1 NUCB2 NUDT8 NUFIP2 NUP214 NUTF2 OR10G4 OR52W1 P2RY1 P3H4 PARP8 PATL1 PCGF3 PCNP PDK2 PEX11G PHGDH PHOSPHO1 PIGR PIM1 PITHD1 PLBD1 PLPP4 PLXNA2 POLRMT POR POU2F3 PRR12 PSMB4 PTDSS2 PXDN PXN RAB21 RAB30 RABAC1 RALB RANBP2 RASA3 RASSF3 RBM33 RBM42 RCBTB2 REEP4 RGS6 RIPOR2 RNPEPL1 RPS6KA2 RPTN RRP15 RXRB S1PR1 SAMD12 SBK2 SCAP SCGN SEC11C SEC16A SEC63 SELENOK SEPHS2 SETBP1 SF3B2 SGF29 SH3RF3 SIPA1L3 SKI SLC12A7 SLC16A8 SLC1A5 SLC22A11 SLC25A2 SLC25A22 SLC29A3 SLC43A1 SLC45A1 SLC6A18 SMCO1 SMUG1 SNTB1 SOBP SOCS3 SOWAHB SREBF1 SRSF11 STAC3 STK40 SUPV3L1 TACO1 TAF11 TBCD TCERG1L TEPSIN TEX36 TMED4 TMEM125 TMEM132D TMEM278 TMEM41A TMT1B TNF TNIP2 TNXB TOMM20L TOPAZ1 TPRKB TRAF2 TRIM15 TRMT10C TRNT1 TSNARE1 TTBK1 TTC23L TTC28 TUBA3C TXNIP UBE2Q1 UBN2 UQCC4 VANGL2 VDAC2 VPS25 ZBTB12 ZC3H3 ZCCHC7 ZNF248 ZNF264 ZNF423 ZNF444 ZNF454 ZNF469 ZNF518B ZNF589 ZNF687 ZNF716 ZNF75A ZNFX1

Column: 13148_2022_1309_MOESM2_ESM.xlsx-Table_S4-Unnamed_3; 13148_2022_1309_MOESM2_ESM.xlsx-Table_S5-Unnamed_3
Genes (289): ABRA ABTB3 ACSM6 ACTR3C ADCY9 ADGRA1 ADPRH AGAP3 AGFG2 AHDC1 AK7 AKNAD1 AMZ1 ANKRD30A AOC3 AP2A2 APBA3 ARAP1 ARG2 ARHGEF10 ARPC1A ASPNAT ATP6V1F ATP8B2 BCL6 BIRC2 BLTP3A C1orf159 C1orf53 C3orf70 C4orf50 C8orf58 CABLES2 CACNA1E CALHM1 CBLB CCDC137 CCDC138 CCDC190 CCNH CDADC1 CELSR1 CFAP100 CFAP299 CHAF1B CHCHD6 CHD2 CNTNAP2 COIL COL1A1 COQ5 CSRNP2 CUEDC2 CXCR1 CYB5R1 CYP26B1 CYP3A4 DCP2 DCPS DDAH2 DENND2A DENND4B DHRS13 DHRS3 DIP2C DMXL2 DPF3 DUSP29 DYNLT4 ECSCR EGFL8 EHMT1 EMP2 ENPP7 EPS15 ESCO1 F5 FAM53B FAT1 FOXK1 FOXK2 FRMPD1 GADD45A GADD45G GALM GALNT7 GFM1 GLI3 GNG7 GPR45 GPSM2 GREB1 GRK1 GSE1 GUCY1A2 HBP1 HDAC4 HDIP1 HECW1 HLA-DOA HOXA13 HOXA5 HOXB1 HSPG2 IER3 INPP5A INSC IRS1 ITGA9 ITPRID1 JMY JPH1 JPH3 KANK2 KAT7 KCMF1 KCNMB4 KIAA0319L KIF1A KIF20B KLF11 KLHL30 KLHL36 KNDC1 KRT34 KRT71 LHFPL4 LIMK1 LOC391322 LRATD2 LRRC56 LRRC8B LYSMD3 MAFB MAGI2 MAN2C1 MANBA MAPK1IP1L MAPK8IP1 MBD3 MCHR1 MED16 MEDAG MEX3B MFAP3L MFSD6 MGAT4C MICOS10 MIF MOGAT3 MRGPRE MSL2 MSX1 MVB12A MYH13 MYH3 MYLK3 MYO1E NCAN NCOA5 NDUFA5 NET1 NHSL3 NKD2 NKX6-2 NOD2 NPC1 NPDC1 NPEPL1 NR0B2 NRG1 NT5DC1 NTAN1 NUAK1 NUCB2 NUDT8 NUFIP2 NUP214 OR10G4 OR52W1 P2RY1 PATL1 PCGF3 PDK2 PEX11G PHGDH PIGR PIM1 PITHD1 PLPP4 PLXNA2 POLRMT POR POU2F3 PRR12 PSMB4 PTDSS2 RAB21 RAB30 RABAC1 RALB RANBP2 RASA3 RASSF3 RBM33 RBM42 RCBTB2 REEP4 RGS6 RIPOR2 RNPEPL1 RPS6KA2 RPTN RRP15 RXRB S1PR1 SCAP SCGN SEC11C SEC16A SEC63 SEPHS2 SETBP1 SF3B2 SGF29 SH3RF3 SIPA1L3 SKI SLC12A7 SLC16A8 SLC22A11 SLC25A2 SLC25A22 SLC29A3 SLC43A1 SLC45A1 SLC6A18 SMCO1 SMUG1 SNTB1 SOBP SOCS3 SOWAHB STAC3 STK40 SUPV3L1 TAF11 TBCD TCERG1L TEPSIN TEX36 TMED4 TMEM125 TMEM132D TMEM278 TMEM41A TMT1B TNF TNXB TOMM20L TOPAZ1 TRAF2 TRIM15 TRMT10C TRNT1 TSNARE1 TTBK1 TTC23L TTC28 TXNIP UBE2Q1 UBN2 UQCC4 VANGL2 VDAC2 VPS25 ZBTB12 ZC3H3 ZNF248 ZNF264 ZNF423 ZNF444 ZNF454 ZNF469 ZNF518B ZNF589 ZNF687 ZNF75A ZNFX1

Column: 13148_2022_1309_MOESM2_ESM.xlsx-Table_S6-Unnamed_3
Genes (32): AGFG2 ATL2 CAGE1 CFAP69 COMMD6 DIP2C FAT1 GPRC5A HHAT HOXA5 IFT140 LEMD2 LRATD2 MYO1E PMS2 POLG RAB21 RASA3 SLC25A24 STRN3 TEX36 TMEM132D TNXB TOPAZ1 TPCN1 TTC9C UGP2 WDR82 ZBTB12 ZNF423 ZNF444 ZNF454

Column: 13148_2022_Article_1309.nxml--Gene_name
Caption: TSS1500 of HOXA5 on chromosome 7, a regulatory region from which our topmost DMP (cg1401**3**)  Top 5 differentially methylated regions associated with insulin resistance in African American menHOXA5MYADML2BRCA1CHD9GSTT1
Genes (5): BRCA1 CHD9 GSTT1 HOXA5 MYADML2
